Paper: PMC9806123
Source: Rummagene, which extracts columns of genes from supplementary tables. Genes are given as human symbols even where the study used another organism, and not in the table's order.

Column: Table1.XLS-Sheet_S7-ID_hsa04110_Name_Cell_cycle; Table1.XLS-Sheet_S7-Unnamed_1
Caption: Click here for additional data file
Genes (51): ANAPC10, ANAPC11, ANAPC13, ANAPC7, BUB1, BUB1B, BUB3, CCNA2, CCNB1, CCNB2, CCNE2, CDC20, CDC25A, CDC25B, CDC25C, CDC26, CDC45, CDC6, CDC7, CDK1, CDK2, CDK4, CHEK1, CHEK2, DBF4, E2F1, E2F2, E2F3, ESPL1, HDAC2, MAD2L1, MAD2L2, MCM2, MCM3, MCM4, MCM5, MCM6, MCM7, PCNA, PKMYT1, PLK1, PTTG1, RAD21, RBL1, RBX1, SKP2, SMC1B, TFDP2, TTK, YWHAE, YWHAQ

Column: Table1.XLS-Sheet_S8-node
Caption: Click here for additional data file
Genes (51): CCNA2, CCNB1, CCNB2, CDC20, CDC45, CDC6, CDK1, CDK2, CDT1, DTL, FBXO5, GMNN, MCM10, MCM2, MCM3, MCM4, MCM5, MCM6, MCM7, ORC6, PCNA, PSMA1, PSMA2, PSMA3, PSMA4, PSMA5, PSMA6, PSMA7, PSMB1, PSMB2, PSMB3, PSMB4, PSMB5, PSMB6, PSMB7, PSMC2, PSMC6, PSMD1, PSMD10, PSMD11, PSMD12, PSMD14, PSMD4, PSMD6, PSMD7, PSMD8, PSME3, SCMH1, SIX3, SMARCA4, TFAP4
